Gene lists read by software from the paper's tables and supplementary files (Rummagene). Names were converted to human gene symbols, whatever the organism studied; row order is not kept.

Genes (55): ALDOA ATF3 BHLHE40 BHLHE41 CA9 CCND3 CCNE1 CCNE2 CDC25A CDKN1A CDKN1B CXCL1 DDIT3 DHX33 DKC1 EGFR FOS GPI HIF1A HK2 HMOX1 IL6 IMP3 JUN KDM3A KDM4B KDM6B KDM7A KRI1 LEP LTV1 MAPK7 MCC MYC NEDD4L NIFK NIP7 NOLC1 NOTCH1 NR1D1 PDCD11 PDK1 PFKFB3 PFKP PGK1 PTGS2 RORA SKP2 SLC16A3 SLC2A1 SLC2A3 TLR4 UTP11 VEGFA WDR12
Column: Table3.xlsx-Sheet1-Unnamed_1
Caption: Click here for additional data file

Genes (56): ALDOC ATF3 BHLHE40 BHLHE41 CA9 CCNE1 CDKN1A CDKN1B CDKN1C COL13A1 CXCL1 DDIT3 DDX5 ENC1 ENO2 FLCN FNIP1 FNIP2 HK2 HMOX1 IL6 IMP3 JUN KDM3A KDM4B KDM6B KDM7A KLHL21 KLHL24 KLHL25 KLHL42 KRI1 LEP LTV1 MAPK7 MEF2A MYC NFIL3 NOLC1 NR1D1 NR1D2 PDCD11 PDK1 PFKFB3 PFKFB4 PLOD1 PLOD2 PTGS2 RORA SKP2 SLC16A3 SLC2A1 SLC2A3 TLR4 UTP11 VEGFA
Column: Table3.xlsx-Sheet1-Unnamed_2
Caption: Click here for additional data file

Genes (52): ATF3 BCAR1 BHLHE40 BHLHE41 CA9 CCND3 CCNE2 CDC25A CDKN1A CDKN1B CRKL CXCL1 DDIT3 DHX33 EGFR FOS FOXO1 HIF1A HK2 HMOX1 IL6 JUN KDM3A KDM4B KDM6B KDM7A LEP MAPK7 MCM10 MEF2A MEF2D MYC NIFK NIP7 NOTCH1 NOTCH3 NR1D1 PDCD11 PDGFRB PDK1 PFKFB3 PTGS2 RORA SLC16A3 SLC2A1 SLC2A3 TGFB1 TGFB3 TLR2 TLR4 VEGFA WDR12
Column: Table3.xlsx-Sheet1-Unnamed_3
Caption: Click here for additional data file

Genes (50): ATF3 CA9 CCNE2 CDKN1A CDKN1B CRKL CXCL1 CYCS DKC1 EGFR FGFR1 FOS FOXO1 GYS1 HIF1A HK2 HMOX1 HSPA1A IL6 JUN KDM3A KDM4B KDM6B KDM7A LEP MAPK7 MYC NEDD4L NGF NIFK NIP7 NOTCH1 NOTCH3 PDGFRB PDK1 PFKFB3 PPP1R15A PTGS2 PXN RORA SLC16A3 SLC2A1 SLC2A3 TGFB1 TGFB3 TLR2 TLR4 VEGFA WDR12 WWP2
Column: Table3.xlsx-Sheet1-Unnamed_4
Caption: Click here for additional data file

Genes (51): ATF3 BCAR1 CA9 CCND3 CCNE1 CCNE2 CDC25A CDKN1A CDKN1B CNTFR CRKL CXCL1 CXCL6 DDIT3 EGFR EGLN3 EPO FBXW7 FGFR1 FOS FOXO1 HIF1A HK2 HMOX1 IL6 JUN KDM3A KDM6B LEP MAF MAPK7 MEF2A MYC NGF NOTCH1 NOTCH3 PDGFRB PDK1 PFKFB3 PFKFB4 PTGS2 PXN RORA SKP2 SLC16A3 SLC2A1 SLC2A3 TGFB1 TGFB3 TLR4 VEGFA
Column: Table3.xlsx-Sheet1-Unnamed_5
Caption: Click here for additional data file

Genes (52): ALDOA ALDOC AMOT ATF3 CAMK2A CBX8 CDK5R1 CDKN1A CHML CYCS EGFR FOXO1 GATA6 GRB10 GYS1 HIF1A HK2 HMOX1 HSPA1A IL6 JUN JUP KDM3A KDM6B LEP MAF MAP1LC3C MAPK7 MXI1 MYC NEDD4L NGF NIP7 NOTCH1 OPN3 P4HA1 PPP1CB PSME3 PXN PYGM RAB8B RORA RRAGC SLC2A1 SOX9 SQSTM1 TBX3 TET1 TLR4 VEGFA WDR12 WWP2
Column: Table3.xlsx-Sheet1-Unnamed_6
Caption: Click here for additional data file

Genes (53): ATF3 ATP2A3 BAIAP2 BCAR1 CBX8 CDC25A CDC7 CDK5R1 CDKN1A CLSPN CRKL CXCL1 DDIT3 EGFR ELMO2 FOS GDNF HES1 HIF1A HK2 HMOX1 IL6 JUN JUND KDM3A KDM4B KDM6B KDM7A LEP MAF MAPK7 MEF2A MXI1 MYC NDRG1 NOLC1 NOTCH1 NOTCH3 NR4A1 PDGFRB PFKFB3 PRKCE PTGS2 PXN RORA SHB SQSTM1 STC2 TLR4 TNS1 TREM1 VEGFA ZMIZ1
Column: Table3.xlsx-Sheet1-Unnamed_7
Caption: Click here for additional data file

Genes (51): ATF3 BCAR1 BNIP3 CA9 CBX8 CDK5R1 CDKN1A CDKN1B CRKL CXCL1 CYCS DDIT3 EGFR EGLN3 EPO FBXW7 FOS FOXO1 HIF1A HK2 HMOX1 IL6 JUN KDM3A KDM6B MAF MAPK7 MEF2A MYC NEDD4L NGF NOTCH1 NOTCH3 PDGFRB PDK1 PFKFB3 PRKCE PTGS2 PXN RORA SLC16A3 SLC2A1 SLC2A3 SOX9 TET1 TGFB1 TGFB3 TLR2 TLR4 TWIST1 VEGFA
Column: Table3.xlsx-Sheet1-Unnamed_8
Caption: Click here for additional data file

Genes (51): ATF3 BCAR1 BNIP3 CA9 CBX8 CDK5R1 CDKN1A CDKN1B CRKL CXCL1 CYCS DDIT3 EGFR EGLN3 EPO FBXW7 FOS FOXO1 HIF1A HK2 HMOX1 IL6 JUN JUP KDM3A KDM6B MAF MAPK7 MEF2A MYC NEDD4L NGF NOTCH1 NOTCH3 PDGFRB PDK1 PFKFB3 PRKCE PTGS2 PXN RORA SLC16A3 SLC2A1 SLC2A3 SOX9 TET1 TGFB1 TGFB3 TLR4 TWIST1 VEGFA
Column: Table3.xlsx-Sheet1-Unnamed_9
Caption: Click here for additional data file

Genes (53): ALDOA ALDOC ATF3 BNIP3 CBX8 CDK5R1 CDKN1A CHML CYCS DDIT3 E2F3 EGFR FOS FOXO1 GATA6 HIF1A HK2 HMOX1 HSPA1A IL6 IMP3 JUN JUP KDM3A KDM6B LEP MAF MAPK7 MXI1 MYC NAB2 NGF NIP7 NOTCH1 P4HA1 PFKFB3 PKP3 PPP1CB PRKAA2 PXN RAB8B RORA RRAGC SLC2A1 SNRPG SNX9 SOX9 SQSTM1 TBX3 TET1 TLR4 VEGFA WDR12
Column: Table3.xlsx-Sheet1-Unnamed_10
Caption: Click here for additional data file

Genes (51): ALDOA ALDOC ATF3 BNIP3 CBX8 CDK5R1 CDKN1A CDKN1B CHML CYCS DDIT3 E2F3 EGFR FOS FOXO1 GATA6 HIF1A HK2 HMOX1 HSPA1A IL6 ITPR1 JUN JUP KDM3A KDM6B LEP MAF MAPK7 MXI1 MYC NAB2 NGF NIP7 NOTCH1 P4HA1 PFKFB3 PRKAA2 PXN RAB8B RORA RRAGC SLC2A1 SOX9 SQSTM1 TBX3 TET1 TGFB3 TLR4 VEGFA WDR12
Column: Table3.xlsx-Sheet1-Unnamed_11
Caption: Click here for additional data file

Genes (59): BHLHE40 BHLHE41 BRIX1 CA9 CBLB CDKN1C CDON CHST11 CHST2 CNOT11 CNOT6 CNTFR COL13A1 COL28A1 COL6A6 CPEB2 CREB5 CXCL1 CXCL6 DDIT3 DDX5 EGLN1 EGLN3 ELMO2 GAS1 HMOX1 IL6 KDM3A KDM4B KDM7A LRIG1 LRIG3 MAFK MEF2A NOG NR1D1 NR1D2 PDK1 PFKFB3 PFKFB4 PHC2 PLOD1 PLOD2 PPP1R15A PPP1R3B PPP1R3C PTGS2 RFX1 RFX5 RORA RYBP SLC16A3 SLC2A1 SLC2A3 SMC5 TET2 TLR4 TOB1 UST
Column: Table3.xlsx-Sheet1-Unnamed_12
Caption: Click here for additional data file

Paper: PMC9679370
